Paper: PMC2783475
Gene lists read by software from the paper's tables and supplementary files (Rummagene). Names were converted to human gene symbols, whatever the organism studied; row order is not kept.

Column: v1.xml-Table_3-Short_DOI
Genes (45): ACP5 BTLA C6orf52 CDKN1A CLCA4 COPA CTF1 CYP2D6 DYNLT2 EGFR ELL2 GADD45G H1-7 HHIP HRH3 IL17B IL6ST ISL2 KCTD14 MAG MBP MOG NINJ2 NPY PAPPA PI3 PPM1E REST SCAMP1 SCARB2 SEMA3E SLC29A2 SNED1 SORT1 SYNJ1 TASP1 TGIF2 TMEM64 TRIM59 TRUB1 UGT8 YTHDF3 ZDHHC17 ZFP36 ZFP69

Column: v1.xml-Table_3-Unnamed_3
Genes (42): ADAMTSL1 ADGRF4 AGBL1 CAPN3 CD160 CLUL1 DDIT4 DHRS7C DNAH17 DTNBP1 ENOSF1 FGF5 GPRIN2 GTSF1 IL17RE ITGB8 KL MESP1 MR1 NEU3 NR5A2 OXT PDLIM5 PEX6 PGLYRP1 PPP1R14A PPP4R2 RAC2 RBPMS2 RYR1 SERPINB10 SIRPD SLC25A42 SLITRK2 SOST TAGLN TIGD3 TLR2 TRAPPC9 XYLT2 ZFY ZNF174

Column: v1.xml-Table_3-Unnamed_6
Genes (43): C1QA C1QB CA12 CREB3L4 DAND5 EBF1 F3 FGF10 FKBP1B FKBP5 FPR1 GRIN2B H4C14 HOXD8 IL36RN IQGAP3 ITGB2 LTBR MAGEA9 MGST1 MTHFSD OR2W3 PLAC8 PPIAL4A RAC2 RAX RIN3 SAMSN1 SIX6 SLC14A1 SLC18A3 SNTB2 TAPBPL TGFB1 TLCD1 TLR10 TLR2 TMEM252 TNFAIP8 TYROBP UST VIL1 VSIG4

Column: v1.xml-Table_6-Unnamed_0
Genes (12): BTLA C1QB EBF1 FBXO31 ITGB2 LTBR NPY PPM1E RCOR3 RIN3 SLC29A2 SULF1
